Paper: PMC13707675
Gene lists read by software from the paper's tables and supplementary files (Rummagene). Names were converted to human gene symbols, whatever the organism studied; row order is not kept.

Column: v1.xml-Table_1-Liver_Disease-Prognostic_mRNA
Genes (7): ANXA2, GAPDH, RCN2, GSTP1, AVPR1A, FABP4, CLEC10A
